Paper: PMC2800840
Source: Rummagene, which extracts columns of genes from supplementary tables. Genes are given as human symbols even where the study used another organism, and not in the table's order.

Column: 1471-2350-10-127.nxml--genes
Caption: We reported in Table **5**  Results from single SNP association analyses: Top 20 SNPs showing significant association with acute rejection according to Fisher's exact test. The p values are not corrected for multiple testingRFC3ABCC1VDRIGFBP1TNFRSF17AdmixtureUGT1A9FRZBMGPABCB1CMA1MUC1MYEOVABCB11SOD3ANKRD29LTK
Genes (16): ABCB1, SOD3, MYEOV, ABCC1, ABCB11, LTK, RFC3, CMA1, VDR, IGFBP1, MGP, TNFRSF17, MUC1, FRZB, ANKRD29, UGT1A9
